Paper: PMC12261579 (part 1 of 2)
Gene lists read by software from the paper's tables and supplementary files (Rummagene). Names were converted to human gene symbols, whatever the organism studied; row order is not kept.

Column: 13062_2025_658_MOESM1_ESM.xlsx-Table_S1-ERGs
Genes (217): ARPC4, IL18, ADAM9, ARPC5, RAB7B, ATG16L1, UCP2, ATG14, GPR37, IL36G, TREM2, NLRP3, PLG, SYK, NRP2, ZBP1, EEA1, APOE, DOCK1, AIM2, IGF2R, SIRT1, ALOX15B, ALDH2, CD14, ANXA2, GPR18, WASF1, CX3CR1, HMGB1, ARPC1B, WASL, NR1H3, GAPDH, CD5L, SCARB1, GABARAP, IL18R1, PTPN11, SCARF1, CD274, ABCC11, FPR3, SFTPD, BECN1, ITGB5, AGER, RAB5C, NT5E, PLAUR, NR1H2, ANG, MTOR, WASF3, C3, CD300LF, IL1RN, CLU, TLR9, ELMO3, NCF1, TLR4, TGFB1, ATG7, IL33, CCN1, RILP, STX7, THBS3, EGLN3, XKR4, ID3, CASP3, ATG5, HLA-C, QPCTL, WHAMM, IL6, S1PR4, CRK, ADORA2B, ARPC1A, RUBCN, STAB2, IL1R1, SPHK2, TGFB3, MON1A, GATA2, S100A9, TLR2, S1PR5, FGL2, ABCA1, RAB5B, TRIO, RAB5A, TLR3, UVRAG, MSR1, CD36, TYRO3, HLA-F, THBS4, S100A4, IRF3, P2RX1, SPHK1, IL6R, ARPC2, ATG3, CGAS, CX3CL1, PLGRKT, RAB17, ICAM1, PHACTR1, DYNLT1, PIK3R4, PROS1, S1PR1, ELMO1, STAB1, UBE2D3, CD24, S1PR3, PRKCE, ARPC3, AXL, ADAM10, IL1A, WASF2, VAMP7, ITGAV, LGR6, IFNB1, P2RY1, STING1, SIAH2, ARHGEF33, RPS6KB2, ITGB2, LILRB1, OSBPL1A, NFE2L2, KNG1, GULP1, ANXA1, VTN, ELMO2, FN1, CD300LB, ABCG1, ATG12, ITGB8, SERPINA1, SIGLEC10, PECAM1, PLEKHM1, ADORA2A, ACKR2, LAMP2, THBS1, ICAM3, THBS2, BAIAP3, ENTPD1, PIK3C3, MPO, MFGE8, PTPN6, TIMD4, NTN1, WAS, PPARG, LRP1, CD47, XRCC4, RHOA, TNFSF13B, P2RY6, S1PR2, WDFY3, HAVCR2, PANX1, IL1B, HLA-A, ATG16L2, ALOX12, GPR101, MBL2, SIRPA, RAB7A, NRF1, ATG13, SIRT6, HLA-B, CASP1, LAMP1, CD300A, ATG101, PLCG1, FPR2, EDIL3, HAVCR1, ITGB3, MON1B, P2RY2, LGALS3, MERTK, ELANE, ITGB1, S100B, P2RX3, CALR, TGM2, GAS6

Column: 13062_2025_658_MOESM1_ESM.xlsx-Table_S2-DEGs
Genes (2390): HSPA5, ACTR10, DNAJA2, CDPF1, ENO1, LRP12, AMER3, NXN, CACNG3, CLVS2, DCAF6, AFG1L, CSNK1A1, MTF2, AHCYL1, ROS1, SHISA6, DYNC1I1, TP73, PLPP6, PHF7, ADCY6, FAM120A, TAF1C, SLC7A11, CD99, MLLT10, MKKS, RIPOR1, RIN3, SLC35G5, MAPK8IP3, TBC1D8, DENND4B, ENOX1, SRD5A1, AFG2A, NKAP, MARVELD2, GRPEL2, CHID1, C22orf42, FAM151A, LMOD1, FAM124A, NTM, TAS2R4, ATP5PF, GPR20, UBAC1, OR10X1, EPOP, TIMP3, PGLS, FANCI, MYH4, ATAD5, TBCEL, TMEM236, BTN1A1, IDO1, CDH18, DDX60, C1R, GTF3C1, ALS2CL, SERINC2, SLC16A1, ST7L, TTYH3, LCN2, TBX18, CCL22, GCC2, FGFR3, CCL21, HFM1, PYDC2, SNAP29, ZNF90, FAM185A, NEK4, TMEM53, INTS14, DSCC1, KPLCE, FPR2, CORO2A, HINT1, PPP4C, DHFR, DENND1A, SOCS5, POGLUT1, C19orf18, CTSW, SPMIP9, OR10D3, BAP1, VWA1, RNF2, C3orf80, WNK1, ZNF679, VIPR1, C1D, SAMD13, ARMC3, GAS1, QRICH2, MOB1A, H2AX, MSI1, MT1M, GRK6, MILR1, ADAM21, BLZF1, ZDHHC4, OR4A15, POLR1G, RNASE7, PRPF3, P2RY2, STXBP1, EPS8L1, XRCC1, FURIN, SETD6, SEPTIN14, UBQLN3, SSBP1, NTN5, RPH3AL, PRDM5, FANCC, INSM1, CTSO, ZSCAN22, DCAF12, CACNA1E, OXGR1, AP1G1, OR5B17, CHST14, KDM5B, GSTK1, PEMT, MYCBPAP, GFI1B, IFITM5, NCMAP, C1QC, THEMIS, TTC3, FBXO9, ZSWIM4, NPM1, WDR86, DIS3L2, NCBP1, TFAP2C, PIGF, OR5M10, NEK8, C3AR1, DPH7, COL5A1, CDC7, DAW1, PNPT1, CD79A, INPP5K, C20orf173, RBFOX1, LSM4, AGTRAP, OR8A1, ATF7IP2, BCL2L14, H6PD, ZNF500, CCT4, MGAT4C, HEATR1, CIZ1, ADCY7, MAPK10, LHB, THYN1, DNTTIP1, ANO3, MSMB, SNX1, CORO2B, OR2S2, HOXA13, GPR34, KLF5, DDN, AKAP12, KLK2, SEMA5A, AUTS2, EIF3D, SLC12A6, CD93, LTAP1, GON4L, FBXO39, EEF1D, PIP4K2B, KRTAP10-8, ABRAXAS1, RNASEH2C, CRNKL1, ALDH8A1, LEPROTL1, RARRES2, AKR7A2, SEC61A1, ISCA1, TRIM40, ATP5MGL, KLF2, ZNF662, TOX4, FAM222B, TP53BP1, ZNF34, PI4K2B, OR2AG1, UBE2T, TARDBP, FAM76B, C1QTNF9B, ZNF3, GLMN, UBE2I, TWF2, ANKEF1, SLC25A24, GSDME, MED20, PPP1R14D, ZBTB37, RDH8, CNN1, SIVA1, COL6A5, SLC25A6, MAP10, ASB10, CDC73, PAFAH2, CCIN, A4GALT, ZNF844, GGTA1, KMT2E, CATSPERD, SERPINF1, F10, PCDH19, ZNF641, PRICKLE2, INKA1, GOT2, ZNF282, PDPK1, MBP, GALNT2, PPP1R35, CLASRP, PRKCE, ZNF268, CLNS1A, KCNK12, POPDC3, PACS2, ANTXRL, DIXDC1, AP4E1, PGR, IL18BP, IGFL1, SLC25A33, IRAK1, STYXL1, ERI3, HERC6, DAB2, TMEM154, EXOSC8, NAT10, KRTAP21-2, POU4F1, OR56B1, SHH, ENKUR, OR5A2, SGF29, EMX1, ADGRG3, PRDM15, PABIR2, TRAF6, PPP2R2A, ZCCHC8, RBM28, GBE1, XKR8, SLC26A5, LAMA2, SCIN, INHBB, CYB5R4, RPL22, LSM5, FCRL1, ZNF483, HPCAL1, MBOAT7, TIPE3, RIF1, SESTD1, KTN1, SIX6, DCPS, SLC12A7, TFE3, IRS2, OR8B12, TNN, MYO5A, MUC21, COPS2, RHOD, INKA2, FCAMR, SLC31A2, THSD4, TMPRSS11D, CAPN9, SLC26A3, TEX44, LINGO3, WFDC8, DES, SIAH1, HGSNAT, IL17REL, ZNF771, TTLL9, DGKZ, RDH13, LRRTM2, NUP85, TPTE2, CORO1C, AGFG2, FRMD8, SPDYC, AHCYL2, ANKRD34A, RCOR2, ZWILCH, PRR11, COX8A, DNAI1, ASMTL, FOXQ1, MBNL2, EMILIN2, GRPR, CERS2, ZNF556, SGPP2, MYL7, RNF126, HERC5, MYO3A, NEU3, HELT, MIGA1, EPB41L4A, OR10K2, ZNHIT3, RAB40B, KDM3A, ZBED11, TAS2R20, KLC3, ACAN, AKR7L, TAGLN3, CCDC185, MCUR1, NFS1, OR1J2, TSHB, AMPD1, PDE4D, OR14C36, QPRT, GARNL3, NDRG3, DGAT2, CFAP300, PDHA1, DNAJB13, PRKCI, RNASE9, SHC1, MAGEB3, MGAM, IL36A, RAB7A, CFHR4, UBR2, CRIPTO, DUSP22, HS6ST2, POLR3C, INVS, MUCL3, GGACT, CYRIB, OR10H2, FBXW12, WFIKKN1, SLC71A1, RNASE2, LTA4H, SLC38A6, SRI, ESR1, SERPINB2, TLN1, MYH10, HNRNPLL, GATD1, ARL15, NUCB2, APOA1, TSR1, TTC6, IFITM3, GP6, PAK5, HEXIM2, OR52I2, CTBP1, DHRS13, NPAS4, DOCK4, ISCA2, TNKS, PRPSAP2, EBLN2, ITPRIPL2, MAD2L1, DAB1, SLC24A3, SLC16A5, SRRM3, LCP2, FBXO24, SNAI3, RAC3, RSPH1, FOXRED1, CHST6, GRIN2B, ZNF215, TMEM74, ACSL4, OR6C4, CATSPER2, TPD52L1, PIP, CCDC116, ZNF644, HDGF, SP8, APOBEC1, ETS1, PFKFB2, FAM180B, UNK, NSA2, NETO2, RPL28, SLC2A5, CDCA7L, RAB13, BEND3, MGAM2, COL10A1, FSD2, XPO6, EIF1AD, POLR2M, TBCE, WFIKKN2, PLCZ1, TADA1, ATP2B2, RAPGEF3, ST3GAL2, OR10A4, LRRTM3, FBXO6, NFIL3, B3GALT5, ZNF17, VEGFB, OXA1L, ZNF138, BCL10, QNG1, TNFRSF14, CYTH2, OR5F1, PLEKHG2, SLX4IP, NXPH1, PLXNA2, ATP6V1B1, MFAP5, SOCS7, PRMT1, SAMSN1, REXO1, RNF26, SPTLC1, PADI3, RASL12, LENG1, RASA2, CCDC61, THUMPD2, MT2A, ZBTB35, UBTFL1, C5orf52, TMEM61, TAF7, NFYB, PIGR, FGD6, ARF4, ELMO2, VEGFA, ATP5F1C, SLC25A51, ZNF283, FNIP1, PAPPA2, FRMD1, OVOL2, ERO1B, ESRRA, NTF3, EOLA2, KLHDC9, PALMD, ZNF579, YWHAB, TAPBPL, BACH2, KCNG2, LMBRD2, RAX2, C12orf42, DGAT1, HACD4, MKRN2, OR1L3, DCLK1, OR1E1, TGOLN2, MAP2K6, DYNLT5, PHC1, EXOC3L1, C1GALT1C1, CCDC34, HINT2, IL1RAP, ARG2, VTA1, SMIM21, PIGO, SP140, TNIP1, HELLS, MRRF, TUBB4B, FOXC1, CCL16, NAT9, MT1B, ACVR2A, CALM2, CDH6, RFWD3, NLRP3, HMCN2, MNT, POLR1C, SLC25A52, DHDH, SLC25A47, SETD1B, FSCN2, MYL12B, LSMEM2, HSPA9, SPAG17, MBD2, SMAD2, ALOXE3, KHNYN, SRP14, NAT8, CLPX, TRIM66, SETDB1, DNHD1, PHF24, IDH3A, CCDC120, LCMT2, TMIE, NECAP2, B4GALT6, ITGA11, ZNF524, S100A4, CENPK, ST8SIA1, SFXN4, AKR1D1, PTPN3, SCN10A, ZBTB49, TIMM17A, ARMC2, CNDP1, ZCWPW1, ZCCHC14, LCE2A, OTX1, ELP4, GANAB, MMP13, ATG7, HOXD10, KCTD5, CFAP43, KRTAP5-9, SLC47A1, GNMT, RFX8, ABT1, CHADL, OR4N2, ASTN2, GPR83, DHX40, GPR32, GPA33, ITIH2, C6orf118, RNGTT, SKP1, OR6N1, ZNF254, NUDT11, SEC63, ARHGAP23, FAM89A, DRC12, SLC5A11, TIMP1, EMSY, TSGA10IP, RHOF, SRF, PPP1R15B, IL1B, DRD2, NDST1, ZNF264, GRTP1, EFNA2, CCDC177, UBL5, TGFBR1, SYT17, FAM135B, HMGB4, RXFP2, PATL1, MMD, SPDYA, ASCL3, TIPIN, ST6GAL2, NMUR2, MAFA, MYCBP2, POLR2L, ZNF251, ACTG2, CCDC90B, SCML1, MED27, AGA, LYPD1, CNPY4, TAGLN, C1QTNF2, DSC2, TAF6L, CHAF1B, NUP98, RHOT2, TASOR2, GPHN, WSB1, MRPL53, CASP5, TEX19, LRRTM1, RARB, INSIG2, GINS3, SEC14L2, TRIP10, MUS81, ELF4, SNX5, CPA6, PARS2, GATA4, USP27X, PLEKHN1, PSKH2, CDK2AP2, ANXA13, MMP2, CDC34, CA5A, SMYD4, LARGE2, OTUB2, TRPM2, POLDIP2, MC3R, CDK19, MTF1, GSDMC, SETD4, DDX31, UBA5, POU2AF2, CCDC18, LILRB1, PARP12, SOD1, COL18A1, MSANTD2, KHK, OTOP2, TGFB1I1, PTMA, TUFT1, CST8, OR52E8, LRRIQ3, LCE1C, LIX1L, ICAM5, GPC1, NPM3, GCKR, TMEM219, PPA2, ID1, ART4, SCAF11, ELL3, ZFYVE9, HIF3A, SULT4A1, PGBD5, CD3E, SKP2, STK32B, FOXO3, NYNRIN, CRIP1, SPAG4, FEM1C, MRPL48, ZNF347, TAF15, RDH12, ST3GAL5, SLC22A16, FAM53C, EPM2AIP1, SOX4, PLEKHH2, NDUFS4, EIF4E, TLCD3B, SIX3, APLNR, KLRC3, TYW3, TMCC3, COMMD7, ODF2L, ZBED5, CPTP, SNRPA1, ANGPTL8, CNIH3, STRADB, TMEM184A, CRYGN, SHBG, TIPARP, CR2, UBE2L3, KRTAP13-1, ZNF362, GKAP1, MND1, TEX28, RAP1GAP2, ESYT2, SESN3, CHD9, ZNF222, TDRD10, RNF175, SULT6B1, FIBIN, PIWIL2, CEP44, FAM174B, PTPN6, TREM1, NUDT18, CIART, IKZF1, SND1, C11orf68, ADAMTS1, ABCG1, TMPRSS13, HIVEP3, TXNIP, DYNC1LI2, ZNF430, HPD, NOA1, IFFO1, PPIL2, RAP1B, ING2, STK32C, SPMAP2, IL9R, CDH5, SPATA12, FAT4, CENPM, FAM193B, SH3BGRL, PABPC1L, LRRC42, REXO4, C11orf58, RIC3, FLVCR1, FEN1, LAT, ZDHHC2, C11orf71, DOHH, XRCC2, DHX33, CYB5R5, TAF7L, GNA11, TMEM131L, RIOK1, TEKT4, TXN2, TRIM24, ZNF384, DRD5, PARP1, GSX1, XKR6, MUC2, DRC3, RASAL2, TTI1, OR5D18, HS2ST1, NIT1, RPS28, ANKRD45, BBLN, ZNF280D, CCNI, SPG11, AK2, MTHFD2L, YIPF4, ETV6, C1orf105, ANAPC1, CDC42EP3, SHB, TAOK1, GNL3, ZNF648, ACTA1, ZSCAN5B, PPP6R1, GRIA4, VWC2L, TRIM10, ENO2, FAM163B, REG4, ELMO1, PTPN1, TFCP2, ESRRG, TWF1, LDAF1, ESM1, RABGAP1L, TMX4, GKN2, GCLM, MTR, TIMCC, ETNK2, CYFIP1, OR51G1, ZP4, MTMR6, CYSLTR2, TECTA, GLRX5, ADD2, SRRM1, COA6, MTA3, CYP4V2, HS3ST3B1, DOC2B, TPGS2, TRPV5, FKBP2, RDX, C19orf44, UCN3, ANKRD30B, ALG8, RGS9, EID1, DCAF8L1, COL6A6, KRT4, LDOC1, NOS1, ZCCHC4, UBA1, ADA, ARL8A, SUMO4, FBP1, PFKL, NMRK1, PTX3, AMD1, SCYL3, GFPT2, EEA1, LDLR, SIAH3, WDR4, PAFAH1B2, SLC25A32, CAMP, MBTPS1, PNN, CDKN2B, PLEKHB2, LMAN2L, SLC12A4, SYK, VAV1, CDKN1A, MLC1, FRYL, HNRNPD, DCAF8, CTRL, ZBTB46, NPHP4, CYSRT1, DAP3, KHDRBS1, DNAJC16, URB2, KRTAP13-3, OLIG2, FHL5, BTN3A3, PIGT, ANKRD34B, ACTN2, TUSC1, SORBS2, SLC66A2, VARS2, ANKRD13B, LDHB, LIMD1, HSD11B1, NCAM1, GCFC2, TFAP2E, CD63, COQ6, URAD, EVC, UTP15, PZP, MPHOSPH8, TXNDC12, OR8D4, OR52I1, POLK, CLEC4M, ISOC2, LEKR1, TRIM72, TIAM1, EFNA3, SLC22A25, KRABD5, CNTLN, CLIC4, ZFTRAF1, CCSER1, RUNX3, RBFA, NCR3LG1, LMBR1, CPEB1, MBTPS2, TRIM22, PSKH1, OR4C3, CEP85L, ZMAT1, GLRA2, IL18RAP, ADAMTSL4, ACCS, SIGIRR, TTF1, BCL2L15, DHRS7B, WNT7A, MT3, UNC79, SH3GL3, UNC45A, SELENOW, RP2, TMEM87A, STAC, TRIM32, ARMCX6, SP3, PPP1R1C, CLIP2, FAXC, LRRC74A, MYO1C, TAPT1, RBPJL, PEA15, OAF, RPP25L, KRTAP19-5, COL17A1, DUS2, GOLGA3, ASCC3, FES, MAL, ZNF608, LCE3E, NOS1AP, ZNF766, SLC39A14, ADPRHL1, NDUFC1, SPTA1, NAP1L2, TTC13, TSSK2, HOXD12, RPS4Y2, CUX1, TSLIG3A, KCNJ1, STS, AGRP, METTL18, POLR1F, RAMAC, C5orf46, SCFD2, SSRP1, DEFB125, ITGB4, KCNE4, MICAL1, CABCOCO1, ST3GAL1, SAT2, DUS4L, HRH1, PPM1J, OR5H2, ST3GAL6, PRKCG, SMIM8, SYNPO2, EXTL1, TPM2, TPH1, CAMSAP3, MYH1, DGKB, TMEM86A, JPH2, LRP4, SUN5, PEX5, CXCR5, CSRP2, IL2RG, EXOSC3, FLT4, GUCY1B1, MCC, PRR14, SH3GL2, BANF1, YJU2B, SDHA, GAREM1, RAB28, RC3H1, COPS7B, RPL7, ODF2, HACD3, REEP6, AMBRA1, NR5A1, E2F1, NUDT22, VPS72, ALG6, CASQ1, PRADC1, MTIF2, CNGB1, QPCTL, TRIM33, SLC29A1, FXYD4, CNTFR, IFI27, DMAP1, LTA, PROK1, CCL17, VWDE, KRTCAP2, ZNF394, SPINT4, TBC1D21, RAB20, CNTN6, FASN, SEZ6L2, BLTP2, N4BP2L1, CD47, MED23, ELP3, ARSF, PITHD1, UBE2Q2, ZNF584, TLR2, INHBC, SOCS4, SRRT, STOML1, THAP11, TLE3, EPN2, ARF5, SENP7, CTCF, TMX3, IGFBP1, ERGIC1, DMTF1, CHD1L, OR6T1, RO60, RIOK2, TMEM163, TUBG1, ECPAS, SSMEM1, BFSP1, DDX6, SCRT2, BCAP29, GPR173, HAT1, COX7A2L, ABHD6, INSM2, MINDY1, USP29, AQP7, RBL2, UBAP2, DBT, ACSBG2, RAB27B, TNIP2, NR1H2, NDN, NSMCE3, ANKRD12, UBE2M, FAH, SLC37A4, RNASEH2A, ENAM, AGL, LHX3, TBX3, EZHIP, UCK1, OR51D1, IFT25, BTK, PEX26, RHOJ, AK9, OGA, GNAI2, SPHK1, MYBL2, CD2AP, MMRN1, CDC20, AJM1, KRTAP24-1, CLCC1, NPLOC4, LYLDT1, RGS3, CYCS, CLRN3, PDGFB, GJA10, ZNRF4, DCHS2, TECPR2, BCL11A, CHCHD3, HEY1, PKD2, PITPNC1, ANXA9, LIMA1, MTFMT, OXCT1, RBM4B, XDH, CD36, NEURL2, NCLN, GRHL1, ZNF354A, CALU, BLID, TERF2, TCTN2, OR2M2, CD52, EDEM3, AQP9, ZFX, UQCRC1, SGK1, ZNF750, OR10V1, TEDDM1, SLC35F3, IL17RA, NTSR2, TGFB2, CCDC107, DAB2IP, TMEM212, UBE2S, NEK11, ZNF273, SYBU, DLG4, TAFA3, NUMA1, YARS2, NCK1, BLTP3B, GIPR, B3GALT1, IFI27L1, JAML, OR1L1, CITED4, SRSF7, RBM7, TRIM48, MAPK8, LMLN, NDUFB4, CCDC15, UBE2G2, PSME1, CACNA1F, ADAM22, UPF3A, CFHR1, GRIK2, ZNF451, PAFAH1B1, ZC3H12C, ADAR, IFNAR2, FFAR2, DCTD, LHX6, ZNF697, PLA2G4F, ACBD3, SLC6A5, C8orf58, PPP1R12B, SS18, GNPDA2, SELENOP, FAM184B, GTPBP3, CCDC85B, FDPS, OTUD4, SPATA31G1, MIER2, RAPSN, ERCC8, PDIK1L, RASGRF1, ZNF574, NEMP1, SMIM20, CHRNA7, IL1R1, CRAT, ENPP1, SEZ6, ZDHHC15, CCNB1, RRP7A, ZNF407, P2RY1, YBX2, ADH1A, GPR162, COG2, RGSL1, NXPE4, CCDC33, STAT6, UQCC5, TOMM40L, GLUL, SMC2, RPAIN, TAF1B, RGS5, ALAD, DYNLT4, DDX56, CCDC63, GATAD1, MAP3K11, COX20, ACSBG1, MAGT1, SPNS3, SSTR2, CIPC, TMEM8B, TRPM8, KXD1, MTARC2, NFE2, TBX2, KAZN, GADD45G, DDX51, TRMT1L, GBA2, GPATCH11, PDE4A, NOP53, GABRA2, FIP1L1, AOAH, LRRC39, WNT3A, CCDC102A, KCNJ14, MMP25, RAPGEF6, CHST7, BCAS2, CREG2, ARHGAP11B, BSDC1, TREML4, DLGAP2, DCUN1D5, LONRF2, SLC26A11, RFLNB, PEX11A, CAMSAP2, CCDC62, TRMT44, ZNF749, AXDND1, NET1, GPRC5D, NEK10, ANPEP, OR2L3, DEFB116, ACTR1A, SLC14A1, MPZL1, SMIM10L2B, CENPB, NUDT17, SMAD7, GNB5, PXYLP1, POMGNT2, SRGAP2, LYAR, ZNF567, CCDC8, ACOT6, IP6K2, SUCLG1, CCSAP, BUD23, DCAF17, STAT2, CEP120, SUV39H2, B4GALT2, LRRC3B, TRIP4, SLC12A5, FGB, MYCL, NAALAD2, DSN1, TNFRSF1B, IL10RB, AAMDC, TMIGD2, ALG12, DHX57, SGCA, OR6K6, MRPL50, ANKRA2, RPL26, PLAAT2, OR6Y1, MYO5B, STAP2, GNG11, NAXD, ZNF613, DGKK, KIAA1143, KCNB2, ZNF776, ENAH, RCL1, ATAT1, HJV, SPATA6L, PRR12, RTL3, RAB14, NAA11, GNPDA1, SLC26A6, CGGBP1, KRT1, SSTR5, SUMO3, AOPEP, TRIM54, DKK1, FAM204A, IP6K3, TRIM3, GNG3, PIAS1, SLCO4A1, PEX11B, AGK, KBTBD13, ADCK2, TCF20, FOSB, PLA2G1B, ANKK1, LY6G6C, BAG6, KNSTRN, USP4, SEMA4D, FKBPL, BICC1, DUS1L, CSPG5, EPHX1, RBM33, AGXT2, TMEM231, RTL4, METTL13, LRRC45, CLEC2A, FAM209A, FGF18, TRPM6, SNX22, DMXL2, CHODL, BICRAL, TSC22D4, WDR37, RHBDD1, HMGCS2, P2RX3, SLC5A8, CADM2, BHLHE23, TARS2, TNF, EVA1C, SLC5A10, NRN1L, MT1E, KLHL30, GNAO1, PTPN14, IL12RB2, SLC6A17, XG, ZFP69B, FUT7, HRAS, XCR1, LMX1A, CHKA, TBC1D9B, METRN, G0S2, NXPE1, MEA1, ARHGEF28, PRKAG2, PYCR3, FUT5, OR2W1, SRA1, FSD1L, HFE, EXT2, OR4E2, MR1, ORC4, OLR1, S100B, TSR2, OR2G2, KRABD3, PIWIL1, DDX18, ANXA2, LCE1F, USP6, PLA2G6, LILRB4, ALKBH8, EXD3, ZNF804A, MTO1, SLITRK6, NELL2, CFAP144, BARHL2, RIPPLY1, PIGU, MUC5B, OAZ1, PITPNA, HLA-DMA, PIGK, CRTC3, OR4K5, TTYH1, CRTC1, MRPL13, AMN, FBXO34, CCBE1, PHF1, PRKD3, TMEM242, FGD5, DNAJC5, CHFR, TMEM248, SERINC5, HTRA3, DNAJB4, GDF7, SESN1, CDCA2, PPM1K, CENPU, GCA, POGK, MS4A1, MOB3B, ITGA7, VPS50, PITX1, PPP2R3A, MGME1, KBTBD7, PHF10, PPM1N, CCR2, C12orf57, CRP, LSP1, WDPCP, SLC25A13, ODC1, SIGLEC15, ARSI, ZNF501, ZNF253, ABHD1, DDI1, TMEM132E, PYCR2, OOSP2, CCL2, SPMIP3, OR2H1, PDS5B, OR6N2, OR51S1, PCYOX1, USP26, PDIA2, AASDHPPT, COLGALT1, UTRN, ZBTB48, CNPY1, MARK4, SOBP, INHA, BAHD1, CIAPIN1, VN1R1, MAPK14, ZNF383, SP100, GALNT14, CLUH, VPS28, AMIGO1, SLC25A20, ERG, RNF113B, RPAP2, BMP3, OR4K13, HIPK3, HCRTR2, NAE1, LY6G6F, CSTF1, ZNF726, MAGEA11, FAM20B, KCTD8, MED28, CLP1, GLRX, PRRC2A, ASIC5, ACOXL, PTGFR, RGS2, PTBP2, SNRPG, EIF3E, NID1, SLC30A2, NLE1, IRAK1BP1, SALL1, ARFIP1, STK38, CACNG1, CYP2B6, ITGB1BP2, TCEAL8, CREB3L3, ASB17, NIPAL1, TTC22, RPL35A, FAHD1, CDK12, ATXN2L, BTD, EPN3, ANGPTL2, ELSPBP1, CHRNA5, PFDN6, BMP8A, TSGA10, CEMIP, DCAF7, CNOT1, MTA2, SLC38A7, HPDL, PNMT, CDON, TMEM25, INSL5, NOTCH1, PFDN4, GIT1, CHIA, EIF5, CDH8, SNX29, ABCG5, SLC8B1, TRAF2, C1orf53, KIF18A, DDX23, GOLM1, TMPRSS5, PUF60, SLC39A1, PAK1, SYCP3, SEMA3G, CETN1, GFRA3, ALOX12, MRPL11, TRPS1, EHBP1, GDF11, TMEM131, GTF2F2, TMEM174, SMIM5, POGLUT2, OR56B4, CXCL10, TRAPPC13, FAT2, HPGDS, DOK5, TMEM132D, UBL4B, NPY2R, TAAR8, C3orf49, ZSCAN21, PPP1R3A, AGPAT5, DHX16, AEN, SLC28A3, SPG21, AGO2, INO80E, SLC2A13, TSPAN4, SPAM1, ZNF787, INPP4A, SKIL, SMG8, SRXN1, CRYBG2, ADAMTS18, USP22, SNCB, TNS2, SPACA7, KAT8, ITGA5, IGSF8, PRRX1, RECQL4, CREG1, ADISSP, OR10AD1, C11orf21, EEF1AKMT1, ETFDH, UBE4A, CFH, UBXN2A, SPSB1, GADD45B, FADS1, DHRS2, NEK3, IKBKE, C15orf61, PRKAG1, TACC1, IGF2BP3, CFAP47, CBLN1, DHCR7, GNLY, ZC3H11D, BRK1, C17orf75, ENTREP2, RASGEF1C, NKX2-4, CEP83, FKTN, SPACA4, JDP2, DGKD, C16orf82, ARL6IP5, AMTN, YOD1, SH2B2, GJB2, ARID5A, CD7, TPRN, URB1, KLRC1, MANSC1, TCAF1, DGKG, CST7, RNASE8, TMEM176B, ACP3, ALDOA, RNASEH2B, ZBTB18, ZC3HAV1, OR5T2, OR1D2, ZNF236, PIGX, ADIPOR1, LSM3, UBC, TTC39C, EEF1G, TPRG1, NDUFA9, YAP1, ARMC6, AVPR1B, OR10G8, GJA5, GREB1, KRTAP5-10, RBM19, SFN, DSCAML1, SIRT3, TFEC, ZNF84, IGSF22, PTMS, TECRL, TMEM108, WDR13, MTMR11, PPP1R12C, CYP4A22, SEMG2, ZKSCAN5, MROH5, VASP, ZNF534, DAXX, PXN, ACKR3, SAMD7, NLRP5, ENTHD1, ZNF419, SLC6A1, ALG2, DEFB118, NEFM, COA5, ZFAND1, RYR3, WDR31, RSRP1, STUB1, MAP3K6, ZNF287, ZNF337, PRMT9, CACNG2, SPRR2F, ELFN1, FOCAD, AADAT, SYT2, TRPC3, CBLN2, DUSP28, MYOM1, SLC39A2, TUBG2, VSX1, SELE, RBL1, HAUS5, CDADC1, CLDN34, MMP8, TRDN, ACSL3, PNPO, DCLRE1A, PPP3CA, KIF5B, SAP130, CATSPERG, TP53I3, PIGZ, CHD1, C1orf35, ATF6, MFN1, INSL4, AP5B1, ERC1, WEE1, MPRIP, PCYT2, EAF1, CYP3A43, MLLT11, CHI3L1, PDE5A, ILDR2, SCAF1, RRP36, ZNF548, SIRPB2, PNPLA5, TMC5, KIAA1191, TMEM102, CFP, PCGF2, SRPRB, PROM2, HMGN1, ABHD17A, ILRUN, JARID2, CARD16, DEFB123, CLEC17A, ABCC3, FAM43B, FOXA3, OPRPN, TRAF3IP3, B3GNT9, HYI, ARPC1A, RXRA, POU2AF1, GPR65, TIPRL, TAAR1, SCG3, POMGNT1, ARMC10, KAT5, KSR1, TMEM185A, XPNPEP1, SLC25A27, RIN2, SAP30BP, ZNF205, SYNC, PPIC, DIAPH3, MMP3, KDM5C, CALHM3, KRTAP19-8, GTPBP4, MEPE, FOXO1, APC2, CHCHD4, FLOT1, TAS2R19, HLA-F, JMJD4, ZIK1, PLAC1, MAP7, PMM1, DUSP7, PSMA3, SMO, UQCRH, PRSS8, OR5T3, KIF1A, TOP2B, USP13, CFL1, ATP1B2, RPL27, GPR22, SRPK2, DGKH, XYLT2, CLPTM1, CETN3, PRDM12, HES7, CD177, DLGAP1, ZNF782, PRSS54, MMP10, NCAPD3, HIC2, ZSWIM9, SEMA3F, FLCN, IFI44, IFT88, GLS2, RETN, FCHO1, FHOD1, CALCR, DPY30, SYNPR, FCER1A, FOXK1, RNF166, TMED8, EIF3B, NAPEPLD, COL6A1, ARAP2, FOS, CCDC71L, MNS1, PSMC3, PUS1, NFIX, YTHDC1, SPDYE4, RPIA, DPYSL2, CCDC38, SNAP91, DHX37, CNTRL, KCNV1, FZD7, RHBDF2, OR52M1, HCAR2, GGT6, RPS27L, MTMR9, CNGB3, B3GNT2, NPY5R, RFNG, PRSS3, SPATA31F3, M1AP, AMN1, CDKN2A, IFT56, WHR1, COL6A2, REXO5, RHBDL3, TLR6, PAK2, VDR, OR8J3, CYLC2, OR4C16, ZC2HC1C, UBTD2, NRTN, MRPL14, HCN3, ELOVL4, IQSEC1, PTPRG, PGM2, SLC22A9, C8orf74, SERINC4, SAPCD2, IPPK, NOCT, INTS10, CCND2, HMG20B, KLHL41, ARSA, ZNF133, HTR5A, SRP72, GNG2, ZSCAN25, CTBS, PSMA5, STN1, SUSD6, RERE, EBF1, PPEF2, COMMD6, LOX, RPTN, VCAM1, FXR2, ROCK2, SLC38A12, ASPG, HDAC7, ANKRD55, DNAH6, C1orf116, SLC23A1, ZNF536, SETD2, GNB2, PDSS1, SSTR3, EEFSEC, HIGD2B, LRP2BP, EIF2B4, GRIK3, MRPL1, AAK1, ICAM1, SPMIP7, CBX3, PILRA, DDX55, DEPDC7, CASP10, AKT3, CIMAP1C, CDC6, ACTL7B, C1orf162, ERCC4, CCNQ, STPG1, EDARADD, ARCN1, CAPN13, RGS21, PHLPP2, DCUN1D2, TTLL10, CCDC13, GPR17, ERAP1, PRDM10, RPA4, RORA, ZFPL1, POMC, MTTP, IGSF9B, SMARCA2, GASK1B, PARP10, UNC13B, PSME4, TCP11L1, SNX3, GALNT9, KIF21A, FLYWCH1, LHX5, CHTF8, TPT1, EPYC, KCNG3, SWSAP1, CEP104, SORD, POU3F1, CNEP1R1, PRXL2C, IRAK2, CREB3L4, ALDH16A1, FRS3, SLC16A11, CD160, RNF24, DXO, PRORP, FAAH, RAB35, BDP1, HPSE, TUFM, CFD, UBE2D3, RASGEF1B, FAM131B, CHSY1, SEC11C, BORCS5, FCHSD2, FAM180A, MYO6, PATE2, GIPC3, VAMP4, URM1, OVOL3, SLC11A1, NOBOX, TMEM65, CLIC1, POMP, RIMKLB, OSBPL3, CSNK1G2, SMC4, EVI5L, MT1A, KRTAP12-2, TATDN1, IRX5, CYBRD1, MTNR1B, ZNF786, FGF5, MYOZ2, RABIF, MUC17, MACF1, ISLR2, GABRA5, MTARC1, TP53I11, MRPL4, AUH, TK2, HMGXB3, TAS2R9, URI1, GCDH, MS4A6E, ARL1, CYP4B1, GSPT2, FAM178B, TLE1, ZNF75A, UGGT1, BEST2, RWDD2A, CAP2, ZNF335, PLK3, MOGAT1, AJAP1, SVOPL, TREX2, CPNE2, PIMREG, C9orf40, TPD52L3, NREP, UROD, SLC22A12, BEX2, METTL1, TTC36, TRAPPC4, LAMB3, ZNF575, ABHD12B
